Gene lists read by software from the paper's tables and supplementary files (Rummagene). Names were converted to human gene symbols, whatever the organism studied; row order is not kept.

Genes (31): SETDB2, KMT2E, SIN3A, CHD8, ASH1L, KMT5B, SMARCA2, SMARCC2, KDM5C, KMT2C, CUX1, HDAC3, ZMYND11, KAT6A, HMGN1, CHD2, WAC, DNMT3A, KDM6B, JMJD1C, NAA15, SRCAP, SETD2, KAT2B, SETDB1, MBD5, CTCF, PHF2, KDM5B, EP400, ELP4
Column: v1.xml-Table_2-Evidence

Paper: PMC5980735
